Gene lists read by software from the paper's tables and supplementary files (Rummagene). Names were converted to human gene symbols, whatever the organism studied; row order is not kept.

Genes (10): TRH, NPY, PCSK2, CARTPT, PCSK1N, PENK, PDYN, PMCH, CHGB, TAC1
Column: v319.xml-Table_3-Gene

Genes (6): PDYN, TAC1, PENK, CHGB, CARTPT, TRH
Column: v319.xml-Table_4-Gene

Paper: PMC10529138
